Paper: PMC13625523
Gene lists read by software from the paper's tables and supplementary files (Rummagene). Names were converted to human gene symbols, whatever the organism studied; row order is not kept.

Column: au6c00935_si_001.pdf-0-S5
Genes (10): RPS13, RPS15, RPS16, RPS17, RPS20, RPS21, RPS24, RPS25, RPS26, RPS27
